Paper: PMC6889680
Source: Rummagene, which extracts columns of genes from supplementary tables. Genes are given as human symbols even where the study used another organism, and not in the table's order.

Column: 13023_2019_1260_MOESM1_ESM.xlsx-Sheet1-Additional_file_1_Most_highly_correlated_genes_with_WFS1_in_BrainCloud_database_and_WFS1_available_in_CSEA_dataset
Caption: in our Brainspan dataset that existed in the cell-type expression dataset, we identified that WFS**1**  Additional file 1. A list of the most highly correlated genes with WFS1 in BrainCloud database, available in CSEA dataset
Genes (223): ABHD1 ABHD14B ACACB ACADVL ACOT11 ACSBG1 ACSS1 ACTN1 ACY1 ADD3 ADHFE1 AGT AHCYL1 AIRE AKT1S1 ALDH1A1 ALDH1L1 ALDH2 ALDH4A1 ALDOC ANKRD35 ANKRD9 APOE AQP4 ARRDC2 ASPSCR1 ATG4D ATP1B2 ATP8A1 BBOX1 C1QL2 C1QTNF1 CABLES1 CADM3 CARMIL2 CASQ2 CCND3 CDH23 CFAP70 CHDH CLU CNNM1 COPZ2 CORO6 CRYL1 CSRP1 CST3 CTSD CTSH CYP27A1 DCXR DENND2B DESI1 DHRS3 DHX58 DNAJB2 DPP7 EFEMP1 EFHD1 EHD2 ENHO ENTPD8 ETNPPL FAH FAM107A FAM3A FBXO2 FGFR3 FSTL3 FXYD1 GCAT GFAP GJB5 GJB6 GLUL GM2A GPC5 GPR108 GPR146 GPR37L1 GPT GRAMD2B GRIN2C GSTK1 HCN2 HIGD1B HINT2 HMGCL HOXB13 HOXC4 HRH3 HSD17B6 HSF4 HTRA1 HYOU1 IL17RB IRF3 ITGA7 ITGB4 ITPK1 KANK1 KCNJ10 KLF15 KLHL6 LDHD LGI4 LMOD1 LRP10 LRRC23 LTB LTBP3 LYNX1 MAOA MAOB MAP3K5 MAPK4 METRN MGST1 MPP2 MRPL41 MUC2 MUSTN1 MYH11 MYPOP NDRG2 NFKBIB NHERF1 NLRX1 NR1H2 NTSR2 NUCB1 NUPR1 ODAD3 OGDH OPA3 PACSIN3 PADI2 PAIP1 PAPLN PAQR8 PARP3 PCDH1 PCSK4 PDK2 PGGHG PHYHD1 PIPOX PLA2G12B PLCD1 PLCD4 PLEKHM2 PMP2 PNPLA7 POLD4 PPP1R3C PPP1R3F PRKACA PRODH PRRT1 PTH1R PTPA PURA RAB31 RAMP1 RAPGEF3 RASSF4 RECQL5 RGL3 RIDA RIN3 ROM1 RPH3A RPP25 RRAS RYR1 S100A1 S100A13 SCRG1 SDC4 SDS SELENBP1 SELENOM SFXN5 SHISA4 SIRPA SLC25A10 SLC25A18 SLC6A12 SLC6A8 SLC7A10 SLC9A1 SNTA1 SNX21 SORBS3 SRI SSPN STIM1 TAPBP TEF TFPT TMEM132E TMEM219 TMEM54 TNNT1 TOM1L2 TPCN1 TPPP3 TRIML1 TRPM2 TSC22D4 TSPYL2 TXNRD2 UBALD1 UBE2M UBTD1 VASN VWA5B2 WBP2 WDR24 WFS1 ZBTB16 ZDHHC1 ZDHHC24
